Paper: PMC9403136
Source: Rummagene, which extracts columns of genes from supplementary tables. Genes are given as human symbols even where the study used another organism, and not in the table's order.

Column: fphar-13-969709.nxml--Adenovirus_hepatitis
Caption: of −4.8 kcal/mol. Among these interactions, HSP90AA1 and ATM exhibited significantly lower binding energy (**Table 4**)  Different binding energies and binding acid amine of SchB polysulfides with five selected targetsHSP90AA1ATMEGFRCDK2PIK3CA
Genes (27): RAF1, NOS3, PARP1, KDR, CCNB1, ERBB2, JAK1, CASP3, CCNE1, ATM, AR, CDK2, PIK3CA, PRKDC, SRC, HSP90AA1, MAPK1, PGR, MKNK1, NOS2, MAPK8, EGFR, CASP7, CDK1, MAPK14, ATR, MET

Column: fphar-13-969709.nxml--SARS-CoV-2_hepatitis
Genes (14): ERBB2, ATR, PRKDC, JAK1, HSP90AA1, EGFR, MET, ROCK2, MAPK1, CDK1, GSK3B, AR, CDK2, ATM

Column: fphar-13-969709.nxml--Gene_abbreviation
Genes (5): MAPK1, ATM, EGFR, HSP90AA1, CDK2

Column: fphar-13-969709.nxml--Target
Genes (5): EGFR, PIK3CA, ATM, CDK2, HSP90AA1
